Paper: PMC11385320
Gene lists read by software from the paper's tables and supplementary files (Rummagene). Names were converted to human gene symbols, whatever the organism studied; row order is not kept.

Column: jamaneurol-e242843.nxml-Table_1-Nearest_protein_coding_gene
Genes (7): ADGRG4 MAP7D3 MID1 MTM1 NLGN4X SLC9A7 ZNF280C

Column: jamaneurol-e242843.nxml-Table_2-Nonoverlapping_datasets
Genes (15): ADGRG4 AIFM1 BRS3 ELF4 ELK1 FHL1 HTATSF1 JADE3 KRABD4 MTM1 RBMX2 RP2 SLC9A7 UBA1 ZNF280C

Column: jamaneurol-e242843-s001.pdf-8-Unnamed_1
Genes (16): AIFM1 BRS3 CHST7 ELF4 ELK1 FHL1 HTATSF1 JADE3 KRABD4 MAP7D3 MTMR1 RBMX2 RP2 SLC9A7 UBA1 ZNF280C
